Paper: PMC11945304
Gene lists read by software from the paper's tables and supplementary files (Rummagene). Names were converted to human gene symbols, whatever the organism studied; row order is not kept.

Column: jjae157_suppl_supplementary_tables.xlsx-IBD_top_100-UCSC_RefGene_Name
Genes (53): ACTN4 ASB8 AXIN1 CCND3 CCR2 CD81 CDC40 CRCP DNMT3A DOCK6 ELAVL1 EPHA2 FLT1 GAREM1 IFNAR1 IMPDH1 INSC ITPKB JAK1 KCNIP1 KIAA2012 LARGE1 MAP3K7CL MGRN1 NFIX NYNRIN PIK3R1 PIP4K2A PPARG PPP4R3B PYY RAB2A RAPGEF1 RASSF7 RBM19 RGS14 SOCS2 SPPL3 STAT6 SUCO SUPT3H SYCP2L SYNE2 TCF12 TIAL1 TIAM2 TMED10 TNFAIP8 ULK1 VMP1 ZBTB16 ZNF326 ZNF652

Column: jjae157_suppl_supplementary_tables.xlsx-CD_top_100-UCSC_RefGene_Name
Genes (40): ABCB8 ADAMTS16 C18orf63 CAPN5 CD81 CEACAM16 CLEC16A ELL EML6 FAM3D GPR39 GPR55 IHH ITIH3 ITPR3 KCNJ8 KLHL29 MCHR1 MIGA2 MOB3A N4BP3 NCAM2 NDC80 NOTCH4 NTM PARVA PGAP6 RAB11FIP4 SFMBT1 SH2D7 SLC17A7 SPATA2L SYCP2L SYNGAP1 TAFA2 TLX3 TSPAN5 ZMIZ1 ZNF148 ZNF70

Column: jjae157_suppl_supplementary_tables.xlsx-Esculators_top_100-UCSC_RefGene_Name
Genes (44): ACP7 ANO1 ASCC2 ATOH8 BATF3 CABLES2 CACNA1I CERCAM CFAP161 CHP2 CLU DNAH3 EML6 GALNT10 GARIN5B GGT1 HEXIM2 IZUMO2 JAKMIP3 LGR6 LRP6 MGMT MLH1 MTARC1 MYL1 NMT2 PRMT8 RBM33 ROBO1 RPH3AL RPS6KL1 SBF1 SCHIP1 SCUBE1 SHD SNED1 SUGP1 SYT16 TNRC18 TRUB1 TTYH3 USP18 WDR18 WRAP73

Column: jjae157_suppl_supplementary_tables.xlsx-Epigenetic_inheritance-Unnamed_1
Genes (14): ADGRG1 ASB8 CACNA1C CCN5 CLMN FKBP5 GATA3 ICAM5 ITGB1 LCP2 LYN MAML3 RPS6KA2 TRIM37

Column: jjae157_suppl_supplementary_tables.xlsx-Imprinted_loci_OxfordCambridge-Gene
Genes (6): GNAS HOXA3 KCNQ1 MEST PLAGL1 SLC67A1
